Gene lists read by software from the paper's tables and supplementary files (Rummagene). Names were converted to human gene symbols, whatever the organism studied; row order is not kept.

Genes (34): ACTB AURKA BAG1 BCL2 BIRC5 BRAF CCNB1 CD68 CSK CTSV DMAP1 DNMT1 ERBB2 ESR1 ESR2 FNTB GAPDH GRB7 GSTM1 GUSB HDAC1 HSP90AA1 IGF1R MAPK1 MKI67 MMP11 MYBL2 PGR PIK3CA RPLP0 SCUBE2 TFRC TNFRSF10A TNFRSF10B
Column: pone.0046086.s002.xlsx-Sheet1-Table_S1
Caption: Sequences for these siRNAs and accession numbers can be found in the supporting information (**Table S1**)  siRNA sequences and accession numbers used in this study. (XLSX)  Click here for additional data file

Paper: PMC3458802
